Source: Rummagene, which extracts columns of genes from supplementary tables. Genes are given as human symbols even where the study used another organism, and not in the table's order.

Genes (6): RPS17, RPS15, RPS18, RPS16, RPS20, RPS19
Column: CB-007-D5CB00125K-s001.pdf-0-Unnamed_0

Paper: PMC12569793
